Paper: PMC7893817
Gene lists read by software from the paper's tables and supplementary files (Rummagene). Names were converted to human gene symbols, whatever the organism studied; row order is not kept.

Column: LSA-2020-00811.nxml--Gene_name
Caption: Primer sequences used for qRT-PCRHSPD1HSPH1HSP90AA1HSF1TFF1GREB1PGRESR1CCNG2MMDSMAD6ACTBERCC control
Genes (12): ACTB CCNG2 ESR1 GREB1 HSF1 HSP90AA1 HSPD1 HSPH1 MMD PGR SMAD6 TFF1

Column: LSA-2020-00811.nxml--Region
Caption: Primer sequences used for qRT-PCRHSPD1HSPH1HSP90AA1HSF1TFF1GREB1PGRESR1CCNG2MMDSMAD6ACTBERCC control
Genes (6): ESR1 GREB1 HSP90AA1 HSPD1 HSPH1 TFF1
